Paper: PMC8047896
Source: Rummagene, which extracts columns of genes from supplementary tables. Genes are given as human symbols even where the study used another organism, and not in the table's order.

Column: MINF-39-2000116-s006.docx-0-Gene
Caption: Supplementary  Click here for additional data file
Genes (20): ABCB11, ABCG2, ADRA1A, ALB, CYP1A1, CYP1A2, CYP2B6, CYP2C19, CYP2C8, CYP2C9, CYP2D6, CYP2E1, CYP3A4, CYP3A5, CYP3A7, ORM1, SLC22A6, SLC22A8, SLCO1B1, UGT1A1

Column: MINF-39-2000116-s006.docx-0-Gene_1
Caption: Supplementary  Click here for additional data file
Genes (20): ABCC2, ADRA1B, ADRA1D, ADRA2A, ADRA2B, CHRM1, CHRM2, CHRM3, CYP2A6, DRD2, GABRA1, HRH1, HTR1A, HTR2A, PTGS1, PTGS2, SLC22A2, SLC6A2, SLCO1A2, SLCO1B3

Column: MINF-39-2000116-s006.docx-0-Gene_2
Caption: Supplementary  Click here for additional data file
Genes (20): ABCC1, ABCC4, ADRA2C, ADRB1, CHRM4, DRD1, GABRA2, GABRA3, GABRA4, GABRA5, GABRA6, GABRB1, GABRG2, HTR2C, SLC15A1, SLC22A1, SLC6A4, SLCO2B1, UGT1A9, UGT2B7

Column: MINF-39-2000116-s006.docx-0-Gene_3
Caption: Supplementary  Click here for additional data file
Genes (20): ADRB2, BCHE, CHRM5, DRD3, GABRB2, GABRB3, GABRD, GABRE, GABRG1, GABRG3, GABRP, GABRQ, HTR7, KCNH2, NR1I2, OPRK1, OPRM1, SLC15A2, SLC22A5, UGT1A3

Column: MINF-39-2000116-s006.docx-0-Gene_4
Caption: Supplementary  Click here for additional data file
Genes (20): ABCC3, CES1, CYP1B1, CYP2C18, CYP3A43, DRD4, DRD5, HTR1B, HTR1D, HTR2B, HTR3A, HTR6, MAOA, NR3C1, OPRD1, SCN5A, SLC16A10, SLC22A11, SLC22A7, SLC6A3
